Paper: PMC9828768
Gene lists read by software from the paper's tables and supplementary files (Rummagene). Names were converted to human gene symbols, whatever the organism studied; row order is not kept.

Column: TJP-600-4731-s005.xlsx-Supp_inform-Unnamed_1
Caption: downregulated (Fig. 6D ). The ion channel RNA‐Seq dataset is available (Supporting information Data **S2**)  Data S2  Click here for additional data file
Genes (33): ABCC9, CACNA1H, CACNA1S, CACNA2D1, CACNB1, CACNB3, CACNG1, CLCN1, CLCN2, CLCN4, CLCN6, KCNA1, KCNA7, KCNAB1, KCNB1, KCNC1, KCNC4, KCNJ11, KCNJ2, KCNJ8, KCNMA1, KCNN2, KCNN3, KCNQ4, KCNQ5, P2RX5, SCN1B, SCN4A, SCN5A, SCN7A, TRPM4, TRPM7, TRPV6

Column: TJP-600-4731-s002.xlsx-DEG_NMJ-Unnamed_1
Caption: 2005, and skeletal muscle ion channels (Jurkat‐Rott & Lehmann‐Horn, 2004) (see Supporting information Data **S1**)  Data S1  Click here for additional data file
Genes (253): ABL1, ACAD9, ACADM, ACHE, ACTA1, ADARB1, ADCY5, ADORA2A, AFG3L2, AGRN, AGTPBP1, AK9, ALDH1A3, ALG14, ALG2, ANG, ANK3, ANXA11, APP, ASCC1, ATP8A2, ATXN2, BACE1, BIN1, BLOC1S4, C9orf72, CACNA1D, CACNA1S, CACNB1, CACNB2, CACNB3, CACNB4, CASQ1, CAV3, CCNF, CDH15, CDH23, CDK5, CDK5R1, CFAP410, CFL2, CHCHD10, CHD8, CHMP2B, CHRNA1, CHRNB1, CHRND, CHRNE, CLN3, CLN8, CNTNAP1, COA8, COL13A1, COL4A1, COL4A5, COLQ, COMP, COQ2, CRKL, CTNNA2, DCTN1, DES, DKK1, DLG1, DLG2, DLG4, DLGAP3, DLGAP4, DMPK, DNAJA3, DNAJC5, DOK7, DPAGT1, DRD1, DRD2, DTNA, DVL1, EGR3, EPHA4, EPHA7, ERBB2, ERBB4, ERC1, F2R, FARS2, FCHSD1, FCHSD2, FGF12, FIG4, FKRP, FLNC, FNTA, FOXS1, FUS, FXN, FZD9, GAA, GALC, GBA1, GBX1, GCH1, GFPT1, GLE1, GLRB, GLT8D1, GM2A, GMPPB, GNA11, GPHN, GRIN2A, GRIN2C, GRIN2D, GRIN3A, HACD1, HDAC4, HERC1, HEXB, HINT1, HNRNPA1, HOMER1, HOMER2, HOXA1, HOXC10, ITGA7, ITGB1, KALRN, KBTBD13, KCNA1, KCNE3, KCNK9, KIF1B, KLHL41, LAMA2, LAMA5, LAMB2, LARGE1, LDB3, LMOD3, LRP4, LRRK2, MAP3K20, MAPT, MATR3, MECP2, MESD, MUSK, MYCBP2, MYH9, MYL2, MYLK2, MYO7A, MYO9A, MYPN, NBN, NEB, NEDD4, NEFH, NEK1, NGLY1, NLGN2, NRXN1, OPTN, ORAI1, P2RX3, PAFAH1B1, PDZRN3, PENK, PFN1, PLEC, PNKD, POMT1, POMT2, PON2, PON3, POSTN, POU4F1, PPARGC1A, PPFIBP1, PPFIBP2, PPP1R9A, PRKACA, PRKAR1A, PRKN, PRPH, PRRT2, PSEN1, PSEN2, PTEN, PTN, RAB3A, RAC3, RAPSN, RBFOX2, RER1, RIMBP2, RNASEH1, RRM2B, RYR1, SCN4A, SELENON, SERPINE2, SHANK1, SHANK2, SHANK3, SIX1, SIX4, SLC25A1, SLC8A3, SLITRK6, SNTA1, SOD1, SPART, SPEG, SPOCK1, SQSTM1, STAC3, STIM1, STX1B, STXBP1, STXBP5, SV2A, SYNC, SYNGR1, SYNGR2, SYNJ2BP, SYP, TAF15, TARDBP, TBC1D24, TBK1, TCF15, TIFAB, TMEM150C, TNC, TOE1, TPM2, TPM3, TPP1, TRIP4, TTN, TUBA1A, UBA5, UBQLN2, UCN, UNC13A, UNC13B, UNC13C, UTRN, VAMP1, VAPB, VCP, ZC4H2, ZMPSTE24
